Source: Rummagene, which extracts columns of genes from supplementary tables. Genes are given as human symbols even where the study used another organism, and not in the table's order.

Genes (10): ATR CYRIB DCC ETV6 JAK1 PGR PTPRN2 TERT TMEM237 TP63
Column: v1.xml-Table_1-HPVSite

Paper: PMC5392184
